Paper: PMC10197896
Source: Rummagene, which extracts columns of genes from supplementary tables. Genes are given as human symbols even where the study used another organism, and not in the table's order.

Column: ijbsv19p2613s1.pdf-0-Gene_symbol
Caption: Supplementary figures and table  Click here for additional data file
Genes (30): AQP9, CHRNA4, CRIPTO, CRYAA, CYP1A2, CYP2A6, CYP2E1, CYP3A4, CYP7A1, DNMT3L, ELFN1, GCGR, GLYAT, HEPACAM, HGFAC, HSD17B13, LOC102724652, PAGE4, PCDH20, RGSL1, RHBG, RTP3, SLC10A1, SNTG1, SPATA46, SPP2, TERB2, TTC36, UROC1, ZNF648

Column: ijbsv19p2613s1.pdf-1-UGT1A4
Caption: Supplementary figures and table  Click here for additional data file
Genes (34): ADH1C, ADH4, ADH7, APOC4, C3orf85, CCDC196, CCL16, CD300LG, CFHR4, CNDP1, CYP2A13, CYP2A7, CYP2C8, CYP3A7-CYP3A51P, CYP8B1, DHRS2, DRD1, DSG1, GFRA1, GPLD1, GYS2, HRG, IGF2, LECT2, MOGAT2, OPRPN, RANBP3L, SEC14L3, SLC1A2, SLC22A1, SLCO1B3, SRD5A2, THRSP, TRPM8

Column: ijbsv19p2613s1.pdf-2-ASPDH
Caption: Supplementary figures and table  Click here for additional data file
Genes (33): ABCB11, ACADL, ADH1B, AFM, CD5L, CFHR5, CYP1A1, CYP2C9, CYP4F2, DEFB132, FABP4, FMO3, FNDC5, GLYATL1, GNMT, HPD, IGSF23, LCN6, LGR5, NOTUM, PGLYRP2, PRR18, RDH16, RIPPLY1, RTL9, SLC22A7, SLC25A47, SLC27A5, SLC2A2, SLC39A5, TAT, TTR, UPB1

Column: ijbsv19p2613s1.pdf-3-HNF4A-AS1
Caption: Supplementary figures and table  Click here for additional data file
Genes (30): ABCA8, ACSM2A, ACSM5, ADH1A, AKR1D1, ANO1, BCHE, CFAP57, CFHR3, CUX2, CYP3A7, CYP4A22, DAO, ESR1, F9, FETUB, FGF21, GDPD4, HAO2, HORMAD2, IGFALS, IL27, MBL2, NR1I3, PLIN1, REN, SLC6A1, SSTR1, TCP10L, TMSB4Y

Column: ijbsv19p2613s1.pdf-4-AZGP1P2
Caption: Supplementary figures and table  Click here for additional data file
Genes (34): A1BG, ACSM2B, CCL25, CES3, CYP26A1, CYP3A43, CYP4A11, EHHADH, ETNK2, FAM169A, GREB1, HLF, HPR, HSD17B6, IYD, NAT2, NUGGC, PCK1, PCP4L1, PDK4, PKLR, PLGLB2, QRFPR, SEC14L2, SERPINA4, SERPINC1, SLC13A5, TDO2, TENM2, THBS4, TMPRSS6, TPPP2, TTPA, UGT2B10

Column: ijbsv19p2613s1.pdf-5-CYP27A1
Caption: Supplementary figures and table  Click here for additional data file
Genes (31): ABAT, ABCA9, ACOT12, ALDH1L1, BTNL9, CCDC187, CHAD, COL25A1, CYP2B6, FCN2, FXYD1, G6PC1, GATM, GBP7, GLS2, HAPLN4, HSD3B2, IFNLR1, JAKMIP2, LINGO4, LIPJ, MYCL, NECAB2, NLRP6, OTC, PFKFB1, PIPOX, SLC17A4, SLC22A25, ZG16, ZNF385B

Column: ijbsv19p2613s1.pdf-6-SLC2A12
Caption: Supplementary figures and table  Click here for additional data file
Genes (35): ACSL6, APOA1, APOM, ARID3C, BHMT, C9orf152, CCDC170, CDO1, CLEC3B, CPED1, CTNNA3, CYP2D6, CYP3A5, DIO1, DNASE1L3, ENPP3, F12, FCAMR, GABBR2, GNAT1, GSTA1, HEPN1, HSD11B1, INHBC, OMD, PCK2, PRODH2, RORC, SHBG, SIGLEC15, SLC13A2, SLC6A12, SLC6A13, SPDYC, TREH

Column: ijbsv19p2613s1.pdf-7-SHD
Caption: Supplementary figures and table  Click here for additional data file
Genes (33): AADAC, ADH6, ADRA1A, ADRB2, AHSG, APOF, BDH1, C7, CA4, CCL14, CLDN14, CSAD, CTXND1, CYP4F3, DCXR, EXOC3L4, FTCD, GPAM, GPER1, HJV, KCNJ8, KNG1, KRTAP5-6, LPA, LRRC3, PHYHD1, PPP1R1A, SERPINF2, SLC13A3, SLC16A11, SLC22A10, SLC38A4, SORD

Column: ijbsv19p2613s1.pdf-8-LYPLAL1-DT
Caption: Supplementary figures and table  Click here for additional data file
Genes (36): ABCA6, ABCB4, ABCC9, APOH, AR, ATF7IP2, CA14, CFHR2, CNGA1, CRYL1, DBH, DPYS, EPHA1, EPHX2, EVPLL, FAXDC2, FMO4, FOLH1, GMNC, HOMER2, IGFBP2, INSIG1, ITIH1, NR1I2, PALMD, PANK1, SAA4, SERPINA11, SLC27A2, SLC38A3, SLCO1B1, STPG3, TKFC, UGT2B15, WNK3, ZBTB16

Column: ijbsv19p2613s1.pdf-9-LINC02608
Caption: Supplementary figures and table  Click here for additional data file
Genes (28): ACADSB, ACE2, ALDH2, APBA1, APOA5, APOC3, C6, CADM1, CAT, CGNL1, CLDN15, CPS1, CYP2D7, DDX25, DHRS1, DMGDH, EPHX1, EXPH5, GPIHBP1, HS3ST3B1, LRCOL1, MYH7B, PACRG, RGN, SERPINA5, SLC17A2, SLC51A, TMEM82

Column: ijbsv19p2613s1.pdf-10-SLC16A2
Caption: Supplementary figures and table  Click here for additional data file
Genes (35): AASS, ABHD12B, ALAD, CASQ2, CD14, CES2, CES4A, CIDEB, CPN2, DGAT2, F11, F7, FABP1, FBN3, GALR3, GOLGA8M, HAO1, HMGCS2, HPX, IAPP, LEAP2, LGSN, MLXIPL, MPPED1, MTARC1, NCMAP, PROZ, RCL1, SCN4A, SCNN1D, SEZ6, SULT2A1, TMEM272, TMPRSS9, XDH

Column: ijbsv19p2613s1.pdf-11-SLC16A12
Caption: Supplementary figures and table  Click here for additional data file
Genes (32): ACKR5, ACR, ADCY10, ALDH6A1, ANG, AOX1, C4BPA, CBLN1, CIMIP2A, CYB5A, DYNLT4, ECM2, ETNPPL, F13B, GNA14, GOLGA6A, GPR17, GPT2, HOGA1, ITPR2, LCAT, LIPC, MLIP, PBLD, PEMT, PON3, RALGPS2, RAMP3, RBP5, TMEM220, TMEM88, VIPR1

Column: ijbsv19p2613s1.pdf-12-HMGCS1
Caption: Supplementary figures and table  Click here for additional data file
Genes (39): ACSS3, ALAS1, ALDH5A1, ALDOB, ARK2C, BCO2, CCDC158, CPB2, DAB1, DBNDD1, DHTKD1, EMCN, FBLN5, FBP1, FMO5, FYB2, GADD45G, HCN3, HDC, HSD17B8, ITIH2, KLF9, LIME1, LRRC2, MICU3, MPDZ, MSMO1, MTHFD1, NAGS, NUTM2A, PPP1R1C, PPP1R3B, PPP1R3G, PRAP1, SORBS2, SPATA21, STEAP4, TFR2, UGT2B7

Column: ijbsv19p2613s1.pdf-13-RDH5
Caption: Supplementary figures and table  Click here for additional data file
Genes (22): ASTN1, C1QTNF9, CCDC73, CYP4Z1, DCT, DRC5, FAM221B, KLKB1, LRRC3B, NADK2, NLRP14, OR2C1, PAH, PECR, SAXO1, SLC22A24, SLC25A25, STARD5, TDRD15, TLCD4, TMEM150C, USH2A
